Paper: PMC7407800
Source: Rummagene, which extracts columns of genes from supplementary tables. Genes are given as human symbols even where the study used another organism, and not in the table's order.

Column: cells-09-01659.nxml--Cytokines
Caption: M1 macrophages expressing IFN-γ for a long time can definitely impair skeletal muscle regeneration. **Table 1**  Cytokines involved in satellite cell regeneration. List of cytokines involved in the inflammatory pathway for muscle regeneration and maintenance. The listed cytokines take part either in proliferation or differentiation of the satellite cell population aiming to repair muscle tissue after injury. Their role in relation to the phase of regeneration is indicatedIL-1βIL-4IL-6IL-7IL-10IL-13IFN-γTGF-β1TNF-α
Genes (5): IL10 IL13 IL4 IL6 IL7
